Paper: PMC6123954
Source: Rummagene, which extracts columns of genes from supplementary tables. Genes are given as human symbols even where the study used another organism, and not in the table's order.

Column: 12920_2018_395_MOESM7_ESM.xls-Table_S3-List_of_deafness_genes
Caption: mouse deafness genes from the Hereditary Hearing Impairment in Mice website (described in [25]); 35**7**  Table S3. listing genes reported to underlie deafness in humans and/or mice. (XLS 45 kb)
Genes (350): ABR, ACAN, ACTB, ACTG1, ADCY1, ADGRV1, ADIPOQ, ALG10B, ALMS1, AP3D1, APAF1, AQP4, ARSA, ATF2, ATG4B, ATOH1, ATP2B2, ATP6V0A4, ATP8B1, AXIN1, BARHL1, BBS1, BBS4, BCL2, BCR, BDNF, BDP1, BLOC1S5, BLOC1S6, BMI1, BMP4, BSN, BSND, CABP2, CACNA1D, CACNB2, CACNG2, CAMLG, CASP3, CCDC50, CDC42, CDH23, CDKN1B, CDKN2D, CEACAM16, CELSR1, CGA, CHD7, CHRNA9, CHRNB2, CHST15, CIB2, CISD2, CKB, CLDN11, CLDN14, CLDN9, CLIC5, CLPP, CLRN1, COCH, COL11A1, COL11A2, COL1A1, COL2A1, COL4A3, COL4A4, COL4A5, COL4A6, COL9A1, COL9A2, CPLX1, CPXM2, CRYM, CS, DCDC2, DDR1, DIABLO, DIAPH1, DIAPH3, DIO2, DIO3, DLX1, DLX5, DMD, DSPP, DUOX2, DVL1, DVL2, DVL3, EDN3, EDNRB, EFNB2, ELMOD1, ELMOD3, EMX2, EPHA4, EPHB1, EPHB2, EPHB3, EPS8, EPS8L2, ERBB4, ERCC1, ERCC6, ERCC8, ESPN, ESR2, ESRRB, EYA1, EYA4, FAS, FBXO11, FBXO2, FGF20, FGF23, FGF3, FGFR1, FGFR2, FGFR3, FIGN, FOXG1, FOXI1, FOXO3, FSCN2, FZD3, FZD4, FZD6, GATA2, GATA3, GBX2, GFI1, GIPC3, GJB2, GJB3, GJB6, GJC3, GPR26, GPSM2, GPX1, GRHL2, GRID1, GRXCR1, GRXCR2, GSDME, GUSB, HARS2, HES1, HES5, HGF, HMX2, HMX3, HOMER2, HOXA1, HOXA2, HOXB1, HPN, HSD17B4, IFT88, IGF1, ILDR1, IRS1, IRS2, ISL1, ITGA8, JAG1, JAG2, KARS1, KCNE1, KCNJ10, KCNMA1, KCNQ1, KCNQ4, KIF3A, KIT, KITLG, LAMA2, LARGE1, LARS2, LFNG, LHFPL5, LMO4, LMX1A, LOXHD1, LRIG1, LRIG2, LRIG3, LRP2, LRRC51, MAFB, MAP1A, MARVELD2, MBP, MCOLN3, MECOM, MET, MIF, MITF, MKKS, MOS, MPV17, MSRB3, MYCN, MYH14, MYH9, MYO15A, MYO1A, MYO3A, MYO6, MYO7A, NAV2, NDP, NECTIN1, NECTIN3, NEU1, NEUROD1, NEUROG1, NFKB1, NGFR, NHERF1, NOG, NOTCH1, NOX3, NOXO1, NPC1, NR4A3, NTF3, NTN1, NTRK2, NTRK3, OC90, OCLN, OSBPL2, OTOA, OTOF, OTOG, OTOGL, OTOP1, OTOS, OTX1, OXGR1, P2RX2, P3H1, PAX2, PAX3, PAX8, PCDH15, PDZD7, PHEX, PJVK, PKD1, PLS1, PMP22, PNOC, PNPT1, POLR1C, POLR1D, POU1F1, POU3F4, POU4F1, POU4F3, PROP1, PRPS1, PRRX1, PRRX2, PSAP, PTEN, PTK7, PTPRQ, QKI, RARA, RARB, RARG, RBPJ, RDX, RET, RIPOR2, RPL38, S1PR2, SALL1, SCARB2, SCRIB, SEMA3E, SERPINB6, SFSWAP, SGMS1, SIX1, SIX5, SLC12A2, SLC12A6, SLC12A7, SLC17A8, SLC19A2, SLC1A3, SLC26A4, SLC26A5, SLC30A4, SLC4A11, SLC4A7, SMPX, SMS, SNAI2, SOBP, SOD1, SOX10, SOX2, SOX9, SPRY2, SPTBN4, SRRM4, ST3GAL5, STRC, SUN1, SYNE4, SYNJ2, TBC1D24, TBX1, TBX10, TBX15, TBX18, TCOF1, TECTA, TFAP2A, TGFA, TGFB2, THRB, TJP2, TMC1, TMEM132E, TMIE, TMPRSS3, TNC, TNF, TNFRSF11B, TPO, TPRN, TRIOBP, TRPV4, TSHR, TSPEAR, TUB, UCN, USH1C, USH1G, USH2A, VANGL2, WFS1, WHRN, XIRP2, ZEB1

Column: 12920_2018_395_MOESM7_ESM.xls-Table_S3-Unnamed_1
Caption: mouse deafness genes from the Hereditary Hearing Impairment in Mice website (described in [25]); 35**7**  Table S3. listing genes reported to underlie deafness in humans and/or mice. (XLS 45 kb)
Genes (351): ABR, ACAN, ACTB, ACTG1, ADCY1, ADGRV1, ADIPOQ, ALG10B, ALMS1, AP3D1, APAF1, AQP4, ARSA, ATF2, ATG4B, ATOH1, ATP2B2, ATP6V0A4, ATP8B1, AXIN1, BARHL1, BBS1, BBS4, BCL2, BCR, BDNF, BDP1, BLOC1S5, BLOC1S6, BMI1, BMP4, BSN, BSND, CABP2, CACNA1D, CACNB2, CACNG2, CAMLG, CASP3, CCDC50, CDC42, CDH23, CDKN1B, CDKN2D, CEACAM16, CELSR1, CGA, CHD7, CHRNA9, CHRNB2, CHST15, CIB2, CISD2, CKB, CLDN11, CLDN14, CLDN9, CLIC5, CLPP, CLRN1, COCH, COL11A1, COL11A2, COL1A1, COL2A1, COL4A3, COL4A4, COL4A5, COL4A6, COL9A1, COL9A2, CPLX1, CPXM2, CRYM, CS, DCDC2, DDR1, DIABLO, DIAPH1, DIAPH3, DIO2, DIO3, DLX1, DLX5, DMD, DSPP, DUOX2, DVL1, DVL2, DVL3, EDN3, EDNRB, EFNB2, ELMOD1, ELMOD3, EMX2, EPHA4, EPHB1, EPHB2, EPHB3, EPS8, EPS8L2, ERBB4, ERCC1, ERCC6, ERCC8, ESPN, ESR2, ESRRB, EYA1, EYA4, FAS, FBXO11, FBXO2, FGF20, FGF23, FGF3, FGFR1, FGFR2, FGFR3, FIGN, FOXG1, FOXI1, FOXO3, FSCN2, FZD3, FZD4, FZD6, GATA2, GATA3, GBX2, GFI1, GIPC3, GJB2, GJB3, GJB6, GJC3, GPR26, GPSM2, GPX1, GRHL2, GRID1, GRXCR1, GRXCR2, GSDME, GUSB, HARS2, HES1, HES5, HGF, HMX2, HMX3, HOMER2, HOXA1, HOXA2, HOXB1, HPN, HSD17B4, IFT88, IGF1, ILDR1, IRS1, IRS2, ISL1, ITGA8, JAG1, JAG2, KARS1, KCNE1, KCNJ10, KCNMA1, KCNQ1, KCNQ4, KIF3A, KIT, KITLG, LAMA2, LARGE1, LARS2, LFNG, LHFPL5, LMO4, LMX1A, LOXHD1, LRIG1, LRIG2, LRIG3, LRP2, LRTOMT, MAFB, MAP1A, MARVELD2, MBP, MCOLN3, MECOM, MET, MIF, MITF, MKKS, MOS, MPV17, MSRB3, MYCN, MYH14, MYH9, MYO15A, MYO1A, MYO3A, MYO6, MYO7A, NAV2, NDP, NECTIN1, NECTIN3, NEU1, NEUROD1, NEUROG1, NFKB1, NGFR, NHERF1, NOG, NOTCH1, NOX3, NOXO1, NPC1, NR4A3, NTF3, NTN1, NTRK2, NTRK3, OC90, OCLN, OSBPL2, OTOA, OTOF, OTOG, OTOGL, OTOP1, OTOS, OTX1, OXGR1, P2RX2, P3H1, PAX2, PAX3, PAX8, PCDH15, PDZD7, PHEX, PJVK, PKD1, PLS1, PMP22, PNOC, PNPT1, POLR1C, POLR1D, POU1F1, POU3F4, POU4F1, POU4F3, PROP1, PRPS1, PRRX1, PRRX2, PSAP, PTEN, PTK7, PTPRQ, QKI, RARA, RARB, RARG, RBPJ, RDX, RET, RIPOR2, RPL38, S1PR2, SALL1, SCARB2, SCRIB, SEMA3E, SERPINB6, SFSWAP, SGMS1, SIX1, SIX5, SLC12A2, SLC12A6, SLC12A7, SLC17A8, SLC19A2, SLC1A3, SLC26A4, SLC26A5, SLC30A4, SLC4A11, SLC4A7, SMPX, SMS, SNAI2, SOBP, SOD1, SOX10, SOX2, SOX9, SPRY2, SPTBN4, SRRM4, ST3GAL5, STRC, SUN1, SYNE4, SYNJ2, TBC1D24, TBCE, TBX1, TBX10, TBX15, TBX18, TCOF1, TECTA, TFAP2A, TGFA, TGFB2, THRB, TJP2, TMC1, TMEM132E, TMIE, TMPRSS3, TNC, TNF, TNFRSF11B, TPO, TPRN, TRIOBP, TRPV4, TSHR, TSPEAR, TUB, UCN, USH1C, USH1G, USH2A, VANGL2, WFS1, WHRN, XIRP2, ZEB1

Column: 12920_2018_395_MOESM13_ESM.docx-0-Genes
Caption: one from each parent. The exception is the two variants in GPR98 in sample 11,8**13**  Table S9. giving details of genes with identical variants found in more than one person. (DOCX 16 kb)
Genes (10): ADGRA2, LRIG1, LRIG3, MON1B, MYLK3, NEFH, NTN1, PAX2, TSPYL5, UBE2O

Column: 12920_2018_395_MOESM13_ESM.docx-0-
Caption: one from each parent. The exception is the two variants in GPR98 in sample 11,8**13**  Table S9. giving details of genes with identical variants found in more than one person. (DOCX 16 kb)
Genes (8): ACAN, HECTD4, LIMD1, NHERF1, NNT, PLXNC1, RBPJ, ZMIZ2

Column: 12920_2018_395_MOESM13_ESM.docx-0-1
Caption: one from each parent. The exception is the two variants in GPR98 in sample 11,8**13**  Table S9. giving details of genes with identical variants found in more than one person. (DOCX 16 kb)
Genes (8): AOC2, DUOX2, LRBA, MYO15A, NTN3, PTGER4, SIRPA, THRA

Column: 12920_2018_395_MOESM13_ESM.docx-0-2
Caption: one from each parent. The exception is the two variants in GPR98 in sample 11,8**13**  Table S9. giving details of genes with identical variants found in more than one person. (DOCX 16 kb)
Genes (6): ADGRV1, AMPD2, AQP7, CHD3, MYO6, PGM5

Column: 12920_2018_395_MOESM13_ESM.docx-0-3
Caption: one from each parent. The exception is the two variants in GPR98 in sample 11,8**13**  Table S9. giving details of genes with identical variants found in more than one person. (DOCX 16 kb)
Genes (5): DAZAP1, KRT79, LRBA, PAX2, ZAN

Column: 12920_2018_395_MOESM13_ESM.docx-0-4
Caption: one from each parent. The exception is the two variants in GPR98 in sample 11,8**13**  Table S9. giving details of genes with identical variants found in more than one person. (DOCX 16 kb)
Genes (5): EIF4G3, KRT76, LAMA2, MSI1, TSR1

Column: 12920_2018_395_MOESM11_ESM.docx-0-Gene
Caption: the recessive group who bore two heterozygous variants in a deafness gene (Additional file **11**)  Table S7. listing individuals with more than one very rare mutation in the same gene. (DOCX 20 kb)
Genes (20): ACAD10, ACAN, ADGRV1, AHNAK, ALMS1, CACNB2, CDH23, CWF19L2, DNAH17, DNAH5, DST, FRAS1, FSIP2, MYH15, MYOM3, OR51B4, PCDH15, PLXNC1, USH2A, WFS1

Column: 12920_2018_395_MOESM12_ESM.docx-0-Genes
Caption: variants were also found to be present in more than one individual (Additional file **12**)  Table S8. giving details of the single very rare variants in known deafness genes found in multiple samples. (DOCX 16 kb)
Genes (12): ACAN, ADGRV1, DUOX2, LAMA2, LRIG1, LRIG3, MYO15A, MYO6, NHERF1, NTN1, PAX2, RBPJ

Column: 12920_2018_395_MOESM9_ESM.xls-Table_S5-List_of_Retinal_Disease_Genes
Caption: repeated the analysis using 265 retinal disease genes (from RetNet [30, 31], Additional file **9**)  Table S5. and lists human retinal disease genes, from RetNet [30]. (XLS 45 kb)
Genes (257): ABCA4, ABCC6, ABHD12, ACBD5, ADAM9, ADAMTS18, ADGRA3, ADGRV1, ADIPOR1, AHI1, AIPL1, ALMS1, ARL2BP, ARL3, ARL6, ARMS2, ATF6, ATXN7, BBIP1, BBS1, BBS10, BBS12, BBS2, BBS4, BBS5, BBS7, BBS9, BEST1, C1QTNF5, C2, C3, CA4, CABP4, CACNA1F, CACNA2D4, CAPN5, CC2D2A, CDH23, CDH3, CDHR1, CEP164, CEP250, CEP290, CERKL, CFAP410, CFAP418, CFB, CFH, CHM, CIB2, CISD2, CLN3, CLRN1, CNGA1, CNGA3, CNGB1, CNGB3, CNNM4, COL11A1, COL2A1, COL9A1, CRB1, CRX, CSPP1, CTNNA1, CYP4V2, DHDDS, DHX38, DMD, DRAM2, DTHD1, EFEMP1, ELOVL4, EMC1, ERCC6, EXOSC2, EYS, FAM161A, FBLN5, FLVCR1, FSCN2, FZD4, GDF6, GNAT1, GNAT2, GNB3, GNPTG, GPR179, GRK1, GRM6, GUCA1A, GUCA1B, GUCY2D, HARS1, HGSNAT, HK1, HMCN1, HMX1, HTRA1, IDH3B, IFT140, IFT172, IFT27, IFT38, IMPDH1, IMPG1, IMPG2, INPP5E, INVS, IQCB1, ITM2B, JAG1, KCNJ13, KCNV2, KIAA1549, KIF11, KIZ, KLHL7, LAMA1, LCA5, LRAT, LRIT3, LRP5, LZTFL1, MAK, MAPKAPK3, MERTK, MFN2, MFRP, MFSD8, MKKS, MKS1, MTRFR, MTTP, MVK, MYO7A, NBAS, NDP, NEK2, NEUROD1, NMNAT1, NPHP1, NPHP3, NPHP4, NR2E3, NR2F1, NRL, NYX, OAT, OFD1, OPA1, OPA3, OPN1LW, OPN1MW, OPN1SW, OR2W3, OTX2, PANK2, PAX2, PCARE, PCDH15, PCYT1A, PDE6A, PDE6B, PDE6C, PDE6G, PDE6H, PDZD7, PEX1, PEX2, PEX7, PGK1, PHYH, PITPNM3, PLA2G5, PLK4, PNPLA6, POC1B, POMGNT1, PRCD, PRDM13, PROM1, PRPF3, PRPF31, PRPF4, PRPF6, PRPF8, PRPH2, PRPS1, RAB28, RAX2, RB1, RBP3, RBP4, RD3, RDH11, RDH12, RDH5, RGR, RGS9, RGS9BP, RHO, RIMS1, RLBP1, ROM1, RP1, RP1L1, RP2, RP9, RPE65, RPGR, RPGRIP1, RPGRIP1L, RS1, RTN4IP1, SAG, SDCCAG8, SEMA4A, SLC24A1, SLC25A46, SLC7A14, SNRNP200, SPATA7, SPP2, TEAD1, TIMM8A, TIMP3, TLR3, TLR4, TMEM126A, TMEM216, TMEM237, TOPORS, TREX1, TRIM32, TRNT1, TRPM1, TSPAN12, TTC8, TTLL5, TTPA, TUB, TUBGCP4, TUBGCP6, TULP1, UNC119, USH1C, USH1G, USH2A, VCAN, WDPCP, WDR19, WFS1, WHRN, ZNF408, ZNF423, ZNF513

Column: 12920_2018_395_MOESM9_ESM.xls-Table_S5-Unnamed_1
Caption: repeated the analysis using 265 retinal disease genes (from RetNet [30, 31], Additional file **9**)  Table S5. and lists human retinal disease genes, from RetNet [30]. (XLS 45 kb)
Genes (259): ABCA4, ABCC6, ABHD12, ACBD5, ADAM9, ADAMTS18, ADGRA3, ADGRV1, ADIPOR1, AGBL1, AHI1, AIPL1, ALMS1, ARL2BP, ARL3, ARL6, ARMS2, ATF6, ATXN7, BBIP1, BBS1, BBS10, BBS12, BBS2, BBS4, BBS5, BBS7, BBS9, BEST1, C1QTNF5, C2, C3, CA4, CABP4, CACNA1F, CACNA2D4, CAPN5, CC2D2A, CDH23, CDH3, CDHR1, CEP164, CEP250, CEP290, CERKL, CFAP410, CFAP418, CFB, CFH, CHM, CIB2, CISD2, CLN3, CLRN1, CNGA1, CNGA3, CNGB1, CNGB3, CNNM4, COL11A1, COL2A1, COL9A1, CRB1, CRX, CSPP1, CTNNA1, CYP4V2, DHDDS, DHX38, DMD, DRAM2, DTHD1, EFEMP1, ELOVL4, EMC1, ERCC6, EXOSC2, EYS, FAM161A, FBLN5, FLVCR1, FSCN2, FZD4, GDF6, GNAT1, GNAT2, GNB3, GNPTG, GPR179, GRK1, GRM6, GUCA1A, GUCA1B, GUCY2D, HARS1, HGSNAT, HK1, HMCN1, HMX1, HTRA1, IDH3B, IFT140, IFT172, IFT27, IFT38, IMPDH1, IMPG1, IMPG2, INPP5E, INVS, IQCB1, ITM2B, JAG1, KCNJ13, KCNV2, KIAA1549, KIF11, KIZ, KLHL7, LAMA1, LCA5, LRAT, LRIT3, LRP5, LZTFL1, MAK, MAPKAPK3, MERTK, MFN2, MFRP, MFSD8, MKKS, MKS1, MT-ATP6, MTRFR, MTTP, MVK, MYO7A, NBAS, NDP, NEK2, NEUROD1, NMNAT1, NPHP1, NPHP3, NPHP4, NR2E3, NR2F1, NRL, NYX, OAT, OFD1, OPA1, OPA3, OPN1LW, OPN1MW, OPN1SW, OR2W3, OTX2, PANK2, PAX2, PCARE, PCDH15, PCYT1A, PDE6A, PDE6B, PDE6C, PDE6G, PDE6H, PDZD7, PEX1, PEX2, PEX7, PGK1, PHYH, PITPNM3, PLA2G5, PLK4, PNPLA6, POC1B, POMGNT1, PRCD, PRDM13, PROM1, PRPF3, PRPF31, PRPF4, PRPF6, PRPF8, PRPH2, PRPS1, RAB28, RAX2, RB1, RBP3, RBP4, RD3, RDH11, RDH12, RDH5, RGR, RGS9, RGS9BP, RHO, RIMS1, RLBP1, ROM1, RP1, RP1L1, RP2, RP9, RPE65, RPGR, RPGRIP1, RPGRIP1L, RS1, RTN4IP1, SAG, SDCCAG8, SEMA4A, SLC24A1, SLC25A46, SLC7A14, SNRNP200, SPATA7, SPP2, TEAD1, TIMM8A, TIMP3, TLR3, TLR4, TMEM126A, TMEM216, TMEM237, TOPORS, TREX1, TRIM32, TRNT1, TRPM1, TSPAN12, TTC8, TTLL5, TTPA, TUB, TUBGCP4, TUBGCP6, TULP1, UNC119, USH1C, USH1G, USH2A, VCAN, WDPCP, WDR19, WFS1, WHRN, ZNF408, ZNF423, ZNF513

Column: 12920_2018_395_MOESM10_ESM.docx-0-Genes
Caption: with hearing loss did not differ from that observed in the data from the **10**  Table S6. listing individuals homozygous for very rare variants in any gene. (DOCX 15 kb)
Genes (6): AKR7A2, OR6C4, PIDD1, PRR32, SIRPA, ZAN

Column: 12920_2018_395_MOESM10_ESM.docx-0-Genes_1
Caption: with hearing loss did not differ from that observed in the data from the **10**  Table S6. listing individuals homozygous for very rare variants in any gene. (DOCX 15 kb)
Genes (5): ATG2A, INTS6L, MID1IP1, PDK3, SIRPA

Column: 12920_2018_Article_395.nxml--Gene
Caption: Approximately two thirds of our selected variants were confirmed (Table **3**)  Results of resequencing chosen variantsMAFNEDD4ZANDNAH2GPR98NEFHWFS1GRM7SIK3MON1BADCPAX2SIRPALRBARBPJ
Genes (14): ADGRV1, DNAH2, GRM7, LRBA, MAF, MON1B, NEDD4, NEFH, PAX2, RBPJ, SIK3, SIRPA, WFS1, ZAN

Column: 12920_2018_395_MOESM8_ESM.xls-Table_S4-List_of_Genes_For_Exclusion
Caption: for the Illumina Genome Analyser IIx by Fuentes Fajardo et al. [29] (Additional file **8**)  Table S4. and lists candidates for exclusion - genes with predicted pathogenic variants in many exome projects or across multiple families exhibiting a variety of phenotypes. This list consists of the genes in Supplementary Tables S1 and S2 from [29]. (XLS 46 kb)
Genes (455): ABCD1, ADGRE1, AHNAK2, AKAP13, ALMS1, ALPK2, ANKRD36, ANKRD36B, AQP7, BCLAF1, BDP1, CCHCR1, CDC27, CTBP2, CUBN, DDX11, FAM86B1, FAT1, FCGBP, FLG, FRG1, FRG2B, FRG2C, GPRIN2, HFE, HLA-A, HLA-B, HLA-C, HLA-DMB, HLA-DOA, HLA-DOB, HLA-DPA1, HLA-DPB1, HLA-DQA1, HLA-DQA2, HLA-DQB1, HLA-DQB2, HLA-DRA, HLA-DRB1, HLA-DRB5, HLA-G, HNRNPCL1, HRNR, HYDIN, IQCN, KCNJ12, KIR3DL1, KMT2C, LILRB3, MAGEC1, MAP2K3, MICA, MKI67, MUC1, MUC12, MUC13, MUC15, MUC16, MUC17, MUC2, MUC20, MUC21, MUC3A, MUC3B, MUC4, MUC5AC, MUC6, MUC7, NBPF1, NBPF10, NBPF12, NRAP, OR10A2, OR10A3, OR10A4, OR10A5, OR10A6, OR10A7, OR10AD1, OR10AG1, OR10C1, OR10G2, OR10G3, OR10G4, OR10G7, OR10G8, OR10G9, OR10H1, OR10H2, OR10H3, OR10H4, OR10H5, OR10J1, OR10J5, OR10K1, OR10K2, OR10P1, OR10Q1, OR10R2, OR10S1, OR10T2, OR10V1, OR10W1, OR10X1, OR10Z1, OR11A1, OR11H1, OR11H12, OR11H4, OR11H6, OR11L1, OR12D2, OR12D3, OR13A1, OR13C2, OR13C3, OR13C4, OR13C5, OR13C8, OR13C9, OR13D1, OR13F1, OR13G1, OR13H1, OR13J1, OR14A16, OR14C36, OR14I1, OR14J1, OR1A1, OR1A2, OR1B1, OR1C1, OR1D2, OR1D4, OR1E1, OR1E2, OR1F1, OR1G1, OR1J1, OR1J2, OR1J4, OR1K1, OR1L1, OR1L3, OR1L4, OR1L6, OR1L8, OR1M1, OR1N1, OR1N2, OR1Q1, OR1S1, OR1S2, OR2A1, OR2A12, OR2A14, OR2A2, OR2A25, OR2A4, OR2A42, OR2A5, OR2A7, OR2AE1, OR2AG1, OR2AG2, OR2AK2, OR2B11, OR2B2, OR2B3, OR2B6, OR2C1, OR2C3, OR2D2, OR2D3, OR2F1, OR2F2, OR2G2, OR2G3, OR2G6, OR2H1, OR2H2, OR2J2, OR2J3, OR2K2, OR2L13, OR2L2, OR2L3, OR2L8, OR2M2, OR2M3, OR2M4, OR2M5, OR2M7, OR2S2, OR2T1, OR2T10, OR2T11, OR2T12, OR2T2, OR2T27, OR2T29, OR2T3, OR2T33, OR2T34, OR2T35, OR2T4, OR2T5, OR2T6, OR2T8, OR2V1, OR2W1, OR2W3, OR2Y1, OR2Z1, OR3A1, OR3A2, OR3A3, OR4A15, OR4A16, OR4A47, OR4A5, OR4B1, OR4C11, OR4C12, OR4C13, OR4C15, OR4C16, OR4C3, OR4C45, OR4C46, OR4C6, OR4D10, OR4D11, OR4D5, OR4D6, OR4D9, OR4E2, OR4F15, OR4F16, OR4F17, OR4F21, OR4F5, OR4F6, OR4K1, OR4K13, OR4K14, OR4K15, OR4K17, OR4K2, OR4K5, OR4L1, OR4M1, OR4M2, OR4N2, OR4N4, OR4N5, OR4P4, OR4Q3, OR4S1, OR4S2, OR4X1, OR4X2, OR51B2, OR51B4, OR51B5, OR51B6, OR51D1, OR51E1, OR51F1, OR51G1, OR51I1, OR51L1, OR51M1, OR51Q1, OR51S1, OR51T1, OR51V1, OR52H1, OR52I1, OR52I2, OR5A1, OR5A2, OR5AC2, OR5AK2, OR5AN1, OR5AP2, OR5AR1, OR5AS1, OR5AU1, OR5B12, OR5B17, OR5B2, OR5B21, OR5B3, OR5C1, OR5D13, OR5D14, OR5D16, OR5D18, OR5F1, OR5H1, OR5H14, OR5H15, OR5H2, OR5H6, OR5I1, OR5J2, OR5K1, OR5K2, OR5K3, OR5K4, OR5L1, OR5L2, OR5M1, OR5M10, OR5M11, OR5M3, OR5M8, OR5M9, OR5P2, OR5P3, OR5T1, OR5T2, OR5T3, OR5V1, OR5W2, OR6A2, OR6B1, OR6B2, OR6B3, OR6C1, OR6C2, OR6C3, OR6C4, OR6C6, OR6C65, OR6C68, OR6C74, OR6C75, OR6C76, OR6F1, OR6K2, OR6K3, OR6K6, OR6M1, OR6N1, OR6N2, OR6Q1, OR6S1, OR6T1, OR6V1, OR6X1, OR6Y1, OR7A10, OR7A17, OR7A5, OR7C1, OR7C2, OR7D2, OR7D4, OR7E24, OR7G1, OR7G2, OR7G3, OR8A1, OR8B12, OR8B2, OR8B3, OR8B4, OR8B8, OR8D1, OR8D2, OR8D4, OR8G1, OR8H1, OR8H2, OR8H3, OR8I2, OR8J1, OR8J3, OR8K1, OR8K3, OR8K5, OR8S1, OR8U3, OR8U8, OR9A2, OR9A4, OR9G4, OR9G9, OR9I1, OR9Q1, OR9Q2, PABPC1, PABPC3, PARP4, PCMTD1, PCNT, PDE4DIP, PKD1L2, POTEB, PRAMEF1, PRAMEF2, PRAMEF6, PRIM2, RBMX, RP1L1, SIRPA, SIRPB1, SLC35G5, SLC9C1, SYNE1, SYNE2, TAS1R1, TAS1R2, TAS1R3, TAS2R1, TAS2R10, TAS2R13, TAS2R14, TAS2R16, TAS2R19, TAS2R20, TAS2R3, TAS2R30, TAS2R31, TAS2R38, TAS2R39, TAS2R4, TAS2R40, TAS2R41, TAS2R42, TAS2R43, TAS2R46, TAS2R5, TAS2R50, TAS2R60, TAS2R7, TAS2R8, TAS2R9, TEKT4, TSBP1, TTN, UGT2B11, USH2A, USP17L2, USP6, VCX2, WDR90, XIRP2, ZNF443, ZNF568, ZNF717, ZNF799

Column: 12920_2018_395_MOESM6_ESM.docx-0-Gene
Caption: re-sequenced using Sanger sequencing (Source Bioscience). Primers were designed using Primer3 [22] (Additional file **6**)  Table S2. detailing primers used for confirming selected variants. (DOCX 20 kb)
Genes (16): ADGRV1, DNAH2, GRM7, LRBA, MON1B, NEDD4, NEFH, PAX2, PFKM, RALBP1, RBPJ, SIK3, SIRPA, TMEM8B, WFS1, ZAN

Column: 12920_2018_395_MOESM15_ESM.xls-Table_S11-Gene
Caption: Approximately two thirds of our selected variants were confirmed (Table 3 and Additional file **15**)  Table S11. which contains further details of the validated variants listed in Table 3. (XLS 32 kb)
Genes (13): ADGRV1, DNAH2, GRM7, LRBA, MON1B, NEDD4, NEFH, PAX2, RBPJ, SIK3, SIRPA, WFS1, ZAN
